Paper: PMC10352014
Gene lists read by software from the paper's tables and supplementary files (Rummagene). Names were converted to human gene symbols, whatever the organism studied; row order is not kept.

Column: 1806-9282-ramb-69-07-e20230221.pdf-1-Participant
Genes (7): KRT1, KRT10, KRT3, KRT4, KRT5, KRT7, KRT9
